Paper: PMC13182543
Gene lists read by software from the paper's tables and supplementary files (Rummagene). Names were converted to human gene symbols, whatever the organism studied; row order is not kept.

Column: v1.xml-Table_1-RNA-binding_protein
Genes (20): RBM39, DDX5, SF3B1, ALKBH5, G3BP1, NSUN2, METTL16, IGF2BP1, YTHDF2, XPO1, LIN28A, FTO, DHX9, NSUN6, METTL3, ZC3H14, DDX3X, MSI2, NSUN3, TARBP2
